Source: Rummagene, which extracts columns of genes from supplementary tables. Genes are given as human symbols even where the study used another organism, and not in the table's order.

Genes (6): E2F1 SRC CCND1 JUND JAK2 MYB
Column: ISRN.ENDOCRINOLOGY2013-104850.nxml--Symbol
Caption: treated with IGF-2 plus TCDD compared to that observed in cells stimulated with IGF-2 (**Table 1**)  Gene expression profiling shows significantly (P < 0.05) reduced expression of proto-oncogenes in MCF-7 cells stimulated with IGF-2 plus TCDD compared to cells stimulated with IGF-2 at 48 hrs after treatment (n = 3)E2F1CCND1MYBSRCJAK2JUND

Paper: PMC3793317
